Gene lists read by software from the paper's tables and supplementary files (Rummagene). Names were converted to human gene symbols, whatever the organism studied; row order is not kept.

Genes (27): ABCA12, ABHD10, AHSA1, AQP11, BBS2, CDCA5, EIF4A2, FNTB, H2AC6, HAPSTR1, HECA, HMX2, HSPA14, MRPL18, NEIL2, NIF3L1, NUDT16, PCYOX1L, PGAM1, PSPC1, PTPRCAP, RASD1, TFDP2, TMT1A, ZFP36L2, ZNF239, ZNF692
Column: 41467_2020_16274_MOESM1_ESM.docx-0-GeneSymbol
Caption: novo C18 long chain base ceramide production (also observed at lower concentrations; Supplementary Fig. **1A, B**)  Supplementary information

Genes (93): A3GALT2, A4GALT, ABCC1, ACER1, ACER2, ACER3, AGK, ALDH5A1, ARV1, ASAH1, ASAH2, ASAH2B, B3GALNT1, B3GNT5, B4GALNT1, B4GALT6, BAX, CCN1, CEL, CERK, CERKL, CERS1, CERS2, CERS3, CERS4, CERS5, CERS6, CERT1, CLN3, CLN8, CREM, DEGS1, DEGS2, ELOVL1, ENPP7, FA2H, GAL3ST1, GAL3ST3, GALC, GBA1, GBA2, GLA, GM2A, GPR6, HEXB, IL2, KDSR, KIT, LAMA1, LAMB1, LAMC1, LYN, MAP3K1, NAGA, NSMAF, ORMDL2, P2RX7, PAG1, PLA2G15, PLA2G6, PLPP1, PRKCD, PSAPL1, S1PR1, S1PR2, S1PR3, S1PR4, S1PR5, SAMD8, SERINC1, SFTPB, SGMS1, SGMS2, SGPL1, SGPP1, SGPP2, SMPD1, SMPD2, SMPD3, SMPD4, SMPDL3A, SMPDL3B, SPHK1, SPHK2, SPTLC1, SPTLC2, SPTSSA, SPTSSB, ST3GAL5, ST8SIA1, TNR, TRAF2, UGCG
Column: 41467_2020_16274_MOESM3_ESM.xlsx-Sheet1-ORMDL1
Caption: were differentially regulated over an 8-hour period depending on the treatment (targeted analysis of **1**)  Supplementary Data 1

Genes (95): A3GALT2, A4GALT, ABCC1, ACER1, ACER2, ACER3, AGK, ALDH5A1, ARV1, ASAH1, ASAH2, ASAH2B, B3GALNT1, B3GNT5, B4GALNT1, B4GALT6, BAX, CCN1, CEL, CERK, CERKL, CERS1, CERS2, CERS3, CERS4, CERS5, CERS6, CERT1, CLN3, CLN8, CREM, DEGS1, DEGS2, ELOVL1, ENPP7, FA2H, GAL3ST1, GAL3ST3, GALC, GBA1, GBA2, GLA, GM2A, GPR6, HEXB, IL2, KDSR, KIT, LAMA1, LAMB1, LAMC1, LYN, MAP3K1, NAGA, NSMAF, ORMDL1, ORMDL2, ORMDL3, P2RX7, PAG1, PLA2G15, PLA2G6, PLPP1, PRKCD, PSAPL1, S1PR1, S1PR2, S1PR3, S1PR4, S1PR5, SAMD8, SERINC1, SFTPB, SGMS1, SGMS2, SGPL1, SGPP1, SGPP2, SMPD1, SMPD2, SMPD3, SMPD4, SMPDL3A, SMPDL3B, SPHK1, SPHK2, SPTLC1, SPTLC2, SPTSSA, SPTSSB, ST3GAL5, ST8SIA1, TNR, TRAF2, UGCG
Column: 41467_2020_16274_MOESM3_ESM.xlsx-GeneList_for_Heatmaps-GeneSymbol
Caption: were differentially regulated over an 8-hour period depending on the treatment (targeted analysis of **1**)  Supplementary Data 1

Genes (9): B3GALNT1, CERS1, LAMC1, PAG1, S1PR3, S1PR4, SMPD2, SMPDL3B, SPHK1
Column: 41467_2020_16274_MOESM6_ESM.xlsx-Figure_2-Figure_2H_-_Heatmap_showing_the_average_time-zero_normalized_log2_change_in_gene_expression_between_BTWT_and_SLMUT

Genes (73): A3GALT2, A4GALT, ABCC1, ACER2, ACER3, AGK, ALDH5A1, ARV1, ASAH1, ASAH2, ASAH2B, B3GALNT1, B3GNT5, B4GALT6, BAX, CCN1, CERK, CERS1, CERS2, CERS5, CERS6, CERT1, CLN3, CLN8, CREM, DEGS1, ELOVL1, FA2H, GBA1, GBA2, GLA, GM2A, HEXB, KDSR, LAMA1, LAMB1, LAMC1, LYN, MAP3K1, NAGA, NSMAF, ORMDL1, ORMDL2, ORMDL3, PAG1, PLA2G15, PLA2G6, PRKCD, S1PR1, S1PR2, S1PR3, S1PR4, SAMD8, SERINC1, SGMS1, SGMS2, SGPL1, SGPP1, SGPP2, SMPD1, SMPD2, SMPD3, SMPD4, SMPDL3A, SMPDL3B, SPHK1, SPHK2, SPTLC1, SPTLC2, SPTSSA, ST3GAL5, TRAF2, UGCG
Column: 41467_2020_16274_MOESM4_ESM.xlsx-SL_genes_count_data-GeneSymbol; 41467_2020_16274_MOESM4_ESM.xlsx-SL_genes_count_data-ensembl_gene_id; 41467_2020_16274_MOESM4_ESM.xlsx-SL_genes_ratio-GeneSymbol; 41467_2020_16274_MOESM4_ESM.xlsx-SL_genes_ratio-ensembl_gene_id
Caption: the impact of lipid transfer on the recipient cells, we compared the transcriptomes of Caco-**2**  Supplementary Data 2

Paper: PMC7235224
